Paper: PMC8933927
Gene lists read by software from the paper's tables and supplementary files (Rummagene). Names were converted to human gene symbols, whatever the organism studied; row order is not kept.

Column: 12935_2022_2544_MOESM1_ESM.xls-Table_S1-Ferroptosis-related_genes
Caption: Sixty ferroptosis-related genes were queried from the reported literature [2**1**]  Additional file 1: Table S1. Sixty genes associated with ferroptosis that have been reported in the literature
Genes (60): ABCC1, ACACA, ACO1, ACSF2, ACSL3, ACSL4, AIFM2, AKR1C1, AKR1C2, AKR1C3, ALOX12, ALOX15, ALOX5, ATP5MC3, CARS1, CBS, CD44, CHAC1, CISD1, CRYAB, CS, DPP4, EMC2, FADS2, FANCD2, FDFT1, FTH1, G6PD, GCLC, GCLM, GLS2, GOT1, GPX4, GSS, HMGCR, HMOX1, HSBP1, HSPB1, IREB2, KEAP1, LPCAT3, MT1G, NCOA4, NFE2L2, NFS1, NOX1, NQO1, PEBP1, PGD, PHKG2, PTGS2, RPL8, SAT1, SLC1A5, SLC7A11, SQLE, STEAP3, TFRC, TP53, ZEB1
